Paper: PMC8353400
Source: Rummagene, which extracts columns of genes from supplementary tables. Genes are given as human symbols even where the study used another organism, and not in the table's order.

Column: mmc6.xlsx-Differential_peaks_Up-Unnamed_4
Genes (272): ABCA13, ABHD2, ACADM, ACER2, ACMSD, ACTRT1, ADAMTSL1, ADGRL3, ADGRL4, ADRA2A, AGBL4, ALCAM, ALG10, ANK1, ANKS1B, APBB2, APCS, ARFGEF1, ARL4A, ARL6IP6, ARMC8, ARMH2, ASGR1, ASH2L, ATP2C1, ATRNL1, BBX, BMPER, BNC2, CALCRL, CASP7, CCDC190, CCDC54, CCDC80, CCDC93, CCL20, CCN3, CD47, CD96, CDH18, CDH6, CDH8, CDV3, CEP97, CERS1, CFAP44, CLASP1, CLXN, COL12A1, COL14A1, COMMD8, CPNE8, CPQ, CRISPLD1, CST7, CTNNA3, CUX1, CWF19L2, CYRIA, DCLK1, DDX18, DENND1B, DERL1, DHFR, DIAPH3, DIPK2A, DISP1, DMP1, DNAJC1, DOCK4, DOCK5, DTNA, DUSP26, DYNLRB2, EFR3A, EIPR1, ELOC, EPHA3, EPHB1, EPHX2, EXOC6B, EXT1, EYS, EZH2, FAM174A, FAM47A, FANCC, FBXO4, FGF12, FNDC3B, FOXL1, FSIP2, GALNT13, GALNT5, GCFC2, GDA, GDAP1, GFI1, GHR, GJB7, GLI2, GNA12, GNA14, GNGT1, GPRASP2, GREB1L, GRIA1, GRIK2, GRK7, GULP1, GXYLT1, HACE1, HGD, HSPBAP1, HTR1E, HTR3E, HYCC1, IDO2, IL12RB2, IMMP2L, KCND2, KCNMB2, KCNQ5, KCNU1, KLHL29, LAMA3, LCORL, LHFPL6, LHX8, LRP12, LRRIQ4, LYN, MAGEC2, MAGED4B, MAGI1, MAL2, MARCHF1, MB21D2, MCF2L2, MCMDC2, ME1, MECOM, MED30, MET, METTL15, METTL4, MFSD1, MGAT4C, MGMT, MIPOL1, MKRN1, MMP16, MRPL32, MS4A4A, MYOM1, MYT1L, NADSYN1, NCALD, NEK1, NELL2, NFATC1, NKAIN3, NMNAT3, NNT, NUDT12, NUF2, OR4A47, OR5H2, OSTF1, OTUD1, PAPOLG, PCBP3, PCDH15, PDE1A, PELI2, PHF20L1, PHLDB2, PIK3CB, PLCH1, POC1B, PON3, PPP2R3A, PRIM2, PRKG1, PRR15, PRR23E, PRSS23, PTPRD, PTPRQ, PTPRZ1, RAB3IP, RAB40A, RABGAP1L, RANBP17, RBFOX1, RBM47, REEP3, RETNLB, RGS20, RIMS2, RPA4, RPRM, RPS6KA2, RPS6KC1, RTTN, RXFP1, SACK1B, SCLT1, SEMA3A, SEMA6D, SEPTIN11, SEPTIN6, SHANK2, SHISA9, SLC15A2, SLC16A7, SLC25A37, SLC25A48, SLC2A13, SLC38A8, SLCO1A2, SMAP1, SNTB1, SNX19, SPRY3, SRGAP1, ST3GAL5, STK3, STPG2, SYT1, TBC1D8B, TBX3, TCF4, TENM3, TG, THSD7B, TLE1, TM4SF18, TMEM100, TMEM106B, TMEM108, TMEM132E, TMEM184B, TMSB15B, TNFSF18, TPK1, TPST1, TRAPPC9, TRPS1, TSPAN8, TSPYL5, TTC5, UBE2E3, UBR5, UGT8, UPK1B, USP12, VAV3, VSTM2A, WDPCP, WWTR1, ZBBX, ZBTB20, ZC3H12C, ZFAND1, ZFPM2, ZFYVE9, ZHX2, ZNF385D, ZNF496, ZNF716, ZNF804A

Column: mmc6.xlsx-Differential_peaks_Up-Unnamed_17
Genes (272): ABCA13, ABHD2, ACADM, ACER2, ACMSD, ACTRT1, ADAMTSL1, ADGRL3, ADGRL4, ADRA2A, AGBL4, ALCAM, ALG10, ANK1, ANKS1B, APBB2, APCS, ARFGEF1, ARL4A, ARL6IP6, ARMC8, ARMH2, ASGR1, ASH2L, ATP2C1, ATRNL1, BBX, BMPER, BNC2, CALCRL, CASP7, CCDC190, CCDC54, CCDC80, CCDC93, CCL20, CCN3, CD47, CD96, CDH18, CDH6, CDH8, CDV3, CEP97, CERS1, CFAP44, CLASP1, CLXN, COL12A1, COL14A1, COMMD8, CPNE8, CPQ, CRISPLD1, CST7, CTNNA3, CUX1, CWF19L2, CYRIA, DCLK1, DDX18, DENND1B, DERL1, DHFR, DIAPH3, DIPK2A, DISP1, DMP1, DNAJC1, DOCK4, DOCK5, DTNA, DUSP26, DYNLRB2, EFR3A, EIPR1, ELOC, EPHA3, EPHB1, EPHX2, EXOC6B, EXT1, EYS, EZH2, FAM174A, FAM47A, FANCC, FBXO4, FGF12, FNDC3B, FOXL1, FSIP2, GALNT13, GALNT5, GCFC2, GDA, GDAP1, GFI1, GHR, GJB7, GLI2, GNA12, GNA14, GNGT1, GPRASP2, GREB1L, GRIA1, GRIK2, GRK7, GULP1, GXYLT1, HACE1, HGD, HSPBAP1, HTR1E, HTR3E, HYCC1, IDO2, IL12RB2, IMMP2L, KCND2, KCNMB2, KCNQ5, KCNU1, KLHL29, LAMA3, LCORL, LHFPL6, LHX8, LOC124906010, LRP12, LRRIQ4, LYN, MAGEC2, MAGED4B, MAGI1, MAL2, MARCHF1, MB21D2, MCF2L2, MCMDC2, ME1, MECOM, MED30, MET, METTL15, METTL4, MFSD1, MGAT4C, MGMT, MIPOL1, MKRN1, MMP16, MRPL32, MS4A4A, MYOM1, MYT1L, NADSYN1, NCALD, NEK1, NELL2, NFATC1, NMNAT3, NNT, NUDT12, NUF2, OR4A47, OR5H2, OSTF1, OTUD1, PAPOLG, PCBP3, PCDH15, PDE1A, PELI2, PHF20L1, PHLDB2, PIK3CB, PLCH1, POC1B, PON3, PPP2R3A, PRIM2, PRKG1, PRR15, PRR23E, PRSS23, PTPRD, PTPRQ, PTPRZ1, RAB3IP, RAB40A, RABGAP1L, RANBP17, RBFOX1, RBM47, REEP3, RETNLB, RGS20, RIMS2, RPA4, RPRM, RPS6KA2, RPS6KC1, RTTN, RXFP1, SACK1B, SCLT1, SEMA3A, SEMA6D, SEPTIN11, SEPTIN6, SHANK2, SHISA9, SLC15A2, SLC16A7, SLC25A37, SLC25A48, SLC2A13, SLC38A8, SLCO1A2, SMAP1, SNTB1, SNX19, SPRY3, SRGAP1, ST3GAL5, STK3, STPG2, SYT1, TBC1D8B, TBX3, TCF4, TENM3, TG, THSD7B, TLE1, TM4SF18, TMEM100, TMEM106B, TMEM108, TMEM132E, TMEM184B, TMSB15B, TNFSF18, TPK1, TPST1, TRAPPC9, TRPS1, TSPAN8, TSPYL5, TTC5, UBE2E3, UBR5, UGT8, UPK1B, USP12, VAV3, VSTM2A, WDPCP, WWTR1, ZBBX, ZBTB20, ZC3H12C, ZFAND1, ZFPM2, ZFYVE9, ZHX2, ZNF385D, ZNF496, ZNF716, ZNF804A

Column: mmc6.xlsx-Differential_peaks_Down-SYMBOL
Genes (311): ABCA12, ABHD13, ABHD2, ABI3BP, ACACB, ADAMTS17, ADAMTS9, ADARB2, ADCY1, ADGRL3, ADH6, AEBP2, AIM2, AKAP19, AKAP6, ALDH1A2, ALDOB, AMOTL1, ANKRD31, ANKRD55, ARFGAP2, ARHGAP12, ARHGAP26, ARHGEF3, ARL11, ARMC3, ASPH, ATXN10, AUTS2, BLOC1S3, BRINP1, BTRC, BUB1B-PAK6, C12orf71, CAMTA1, CAPN13, CCDC190, CCDC39, CCNG2, CDCA7L, CDH1, CDH2, CDKAL1, CDKN3, CDON, CHRM3, CLEC1A, CMIP, CNTN5, COG6, COL24A1, COL4A3, COMMD1, CRACD, CRIM1, CSNK1G3, CSTA, CTBS, CTTNBP2, CTXN3, CWC22, CWC27, CYB5B, CYP2R1, DAW1, DDX10, DGKZ, DISC1, DMAC1, DMRT2, DMRTA1, DOCK2, DOCK9, DTHD1, DYNLRB2, EDIL3, EFCAB7, EFNA5, EHD3, EMCN, ENAH, EPS8L2, ERAP1, ERC1, ERC2, EREG, ETV6, F11, FAAH2, FAM193A, FAM241B, FAM50B, FAT1, FAT3, FBN2, FBXL17, FBXL7, FBXW7, FHIT, FIGN, FOXJ3, FOXP1, FRMD1, FRY, FSHR, FZD2, GALNT2, GAS1, GBA3, GFI1, GRID2, GRXCR2, GSG1, HACE1, HIPK2, HPGD, HYDIN, IGF2BP2, INPP4B, INSYN2B, IQCJ-SCHIP1, ITLN2, ITPR1, ITPR2, ITSN2, JADE1, JARID2, KANK1, KAT2B, KCNA2, KCNIP1, KCNMB2, KCTD8, KIAA1549L, LDB2, LEF1, LGALS8, LHFPL2, LHFPL3, LNPEP, LRRC28, LRRC8B, MAP3K4, MAP3K7, MAP3K7CL, MAP4K4, MAPKAP1, MBIP, MCM10, MEIS2, MERTK, MGAT4C, MGST2, MLLT3, MMADHC, MR1, MTAP, MTHFD2L, MTMR12, MTRR, MTUS2, MYO1B, NCK1, NCOA2, NDUFAF5, NEDD4L, NELL2, NEUROD4, NFATC1, NMNAT2, NPY, NR5A2, NRG3, NRXN1, NRXN3, ODAD2, OLA1, OPCML, OPTN, OR51L1, OR6K2, OXR1, PCED1B, PCP4, PDE11A, PDE4D, PDGFC, PDLIM5, PDZRN3, PEX39, PHF14, PLA2G4D, PLAGL1, PLD5, PLEKHG3, POC1A, PP2D1, PPFIBP1, PPM1M, PPP2R2A, PPP3CA, PRDM5, PRELID2, PRICKLE2, PRKCE, PRKCH, PTHLH, PTK2, PTPN13, PTPRZ1, PXYLP1, QKI, QSER1, QTMAN, RAB3GAP2, RARB, RBBP8, RBFOX3, RBM17, RESF1, RFPL4B, RMDN2, RND3, RNF150, RNLS, ROBO1, ROBO2, RPS6KA2, RRAGD, RREB1, SASH1, SBSPON, SCAI, SCAPER, SCML4, SDK1, SEC61G, SERINC5, SERPINA11, SERPINE2, SETD3, SFXN1, SHB, SLC22A13, SLC22A16, SLC27A2, SLC27A6, SLC6A12, SLC7A1, SLC7A2, SMAD6, SNCA, SOX6, SPAG17, SPATS2L, SPOPL, SPRY1, SPTBN2, SRPK2, SSTR4, ST14, STN1, STXBP4, SULF1, SUSD4, SYNE2, TANK, TBC1D9, TENM2, TEX44, TFAP2B, TFB1M, TGFBR3, TIFAB, TLR3, TMEM106B, TMEM229B, TMEM64, TMTC2, TNIK, TOMM5, TP63, TRAM1L1, TRAPPC9, TRIM71, TRMT5, TRPM3, TSPAN8, TTLL4, TWSG1, UGT1A6, ULK2, UNC13C, UTP20, VLDLR, VSIR, WWOX, XRRA1, YAP1, YTHDF2, ZDHHC3, ZFAND3, ZFHX3, ZMYND11, ZNF287, ZNF407, ZNF608, ZNF654, ZNF682, ZSWIM5, ZWINT

Column: mmc6.xlsx-Differential_peaks_Down-ENSEMBL
Genes (311): ABCA12, ABHD13, ABHD2, ABI3BP, ACACB, ADAMTS17, ADAMTS9, ADARB2, ADCY1, ADGRL3, ADH6, AEBP2, AIM2, AKAP19, AKAP6, ALDH1A2, ALDOB, AMOTL1, ANKRD31, ANKRD55, ARFGAP2, ARHGAP12, ARHGAP26, ARHGEF3, ARL11, ARMC3, ASPH, ATXN10, AUTS2, BLOC1S3, BRINP1, BTRC, C12orf71, CAMTA1, CAPN13, CCDC190, CCDC39, CCNG2, CDCA7L, CDH1, CDH2, CDKAL1, CDKN3, CDON, CHRM3, CLEC1A, CMIP, CNTN5, COG6, COL24A1, COL4A3, COMMD1, CRACD, CRIM1, CSNK1G3, CSTA, CTBS, CTTNBP2, CTXN3, CWC22, CWC27, CYB5B, CYP2R1, DAW1, DDX10, DGKZ, DISC1, DMAC1, DMRT2, DMRTA1, DOCK2, DOCK9, DTHD1, DYNLRB2, EDIL3, EFCAB7, EFNA5, EHD3, EMCN, ENAH, EPS8L2, ERAP1, ERC1, ERC2, EREG, ETV6, F11, FAAH2, FAM193A, FAM241B, FAM50B, FAT1, FAT3, FBN2, FBXL17, FBXL7, FBXW7, FHIT, FIGN, FOXJ3, FOXP1, FRMD1, FRY, FSHR, FZD2, GALNT2, GAS1, GBA3, GFI1, GRID2, GRXCR2, GSG1, HACE1, HIPK2, HPGD, HYDIN, IGF2BP2, INPP4B, INSYN2B, IQCJ-SCHIP1, ITLN2, ITPR1, ITPR2, ITSN2, JADE1, JARID2, KANK1, KAT2B, KCNA2, KCNIP1, KCNMB2, KCTD8, KIAA1549L, LDB2, LEF1, LGALS8, LHFPL2, LHFPL3, LNPEP, LRRC28, LRRC8B, MAP3K4, MAP3K7, MAP3K7CL, MAP4K4, MAPKAP1, MBIP, MCM10, MEIS2, MERTK, MGAT4C, MGST2, MLLT3, MMADHC, MR1, MTAP, MTARC1, MTHFD2L, MTMR12, MTRR, MTUS2, MYO1B, NCK1, NCOA2, NDUFAF5, NEDD4L, NELL2, NEUROD4, NFATC1, NMNAT2, NPY, NR5A2, NRG3, NRXN1, NRXN3, ODAD2, OLA1, OPCML, OPTN, OR51L1, OR6K2, OXR1, PCED1B, PCP4, PDE11A, PDE4D, PDGFC, PDLIM5, PDZRN3, PEX39, PHF14, PLA2G4D, PLAGL1, PLD5, PLEKHG3, POC1A, PP2D1, PPFIBP1, PPM1M, PPP2R2A, PPP3CA, PRDM5, PRELID2, PRICKLE2, PRKCE, PRKCH, PTHLH, PTK2, PTPN13, PTPRZ1, PXYLP1, QKI, QSER1, QTMAN, RAB3GAP2, RARB, RBBP8, RBFOX3, RBM17, RESF1, RFPL4B, RMDN2, RND3, RNF150, RNLS, ROBO1, ROBO2, RPS6KA2, RRAGD, RREB1, SASH1, SBSPON, SCAI, SCAPER, SCML4, SDK1, SEC61G, SERINC5, SERPINA11, SERPINE2, SETD3, SFXN1, SHB, SLC22A13, SLC22A16, SLC27A2, SLC27A6, SLC6A12, SLC7A1, SLC7A2, SMAD6, SNCA, SOX6, SPAG17, SPATS2L, SPOPL, SPRY1, SPTBN2, SRPK2, SSTR4, ST14, STN1, STXBP4, SULF1, SUSD4, SYNE2, TANK, TBC1D9, TENM2, TEX44, TFAP2B, TFB1M, TGFBR3, TIFAB, TLR3, TMEM106B, TMEM229B, TMEM64, TMTC2, TNIK, TOMM5, TP63, TRAM1L1, TRAPPC9, TRIM71, TRMT5, TRPM3, TSPAN8, TTLL4, TWSG1, UGT1A6, ULK2, UNC13C, UTP20, VLDLR, VSIR, WWOX, XRRA1, YAP1, YTHDF2, ZDHHC3, ZFAND3, ZFHX3, ZMYND11, ZNF287, ZNF407, ZNF608, ZNF654, ZNF682, ZSWIM5, ZWINT

Column: mmc4.xlsx-Sheet1-Supplementary_Table_3_Log2_fold-change_of_cDEGs_across_8_ESCC_cohorts
Genes (112): ABLIM3, AGRN, AHNAK, APOBEC3B, ARHGAP10, ATAD2, ATP6V1C1, BCL7A, BLM, BUB1, CAB39L, CAST, CCDC86, CCNA2, CDC25B, CDH3, CENPN, CEP55, CITED2, CNN3, COBL, COL1A1, CPEB3, CPPED1, CRIP2, CRYL1, CYP27B1, DDAH1, DLG2, DNMT1, DNMT3B, DTL, ECT2, EDN3, ELF4, ENTREP1, EPB41L3, EPB41L4A, EPHX2, EXO1, FOXM1, GAB1, GINS1, GPD1L, GTSE1, HEATR1, HLTF, HOMER3, HOXA10, HPGD, IGF2BP2, KAT2B, KCNS3, KIF14, KIF18B, KIF4A, KRT17, KRT32, LAMC2, LMNB2, LPCAT1, LRRC8D, MARCKSL1, MCM10, MCM2, MCM5, MCM6, MEST, MFHAS1, MGLL, MMP10, MYBL2, NELL2, NUCB2, NUP155, P3H4, PARD3, PARP1, PLAU, PLXNA1, POLD1, PRIM2, PRKDC, PTDSS1, RAB5A, RAD51AP1, RELB, RFC4, RGS11, RRAGD, RUVBL1, SASH1, SCIN, SERPINH1, SLC6A1, SORT1, SPAG16, SSBP2, STC2, SYNGR1, TEAD4, TFAP2B, TIMELESS, TK1, TOB1, TPX2, TRIP10, TRIP13, UBL3, UPK1A, WNT5B, ZNF281

Column: mmc5.xlsx-Sheet1-Supplementary_Table_4_Pathways_significantly_associated_with_cDEGs
Genes (67): ABLIM3, AGRN, ARHGAP10, ATAD2, ATP6V1C1, BCL7A, BLM, BUB1, CAB39L, CCNA2, CDC25B, CDH3, CENPN, CEP55, CITED2, CNN3, COL1A1, CYP27B1, DDAH1, DNMT1, DNMT3B, DTL, ECT2, EPB41L3, EPHX2, EXO1, FOXM1, GINS1, GPD1L, GTSE1, HLTF, HOXA10, IGF2BP2, KIF14, KIF18B, KIF4A, KRT17, LAMC2, LMNB2, LPCAT1, MARCKSL1, MCM10, MCM2, MCM5, MCM6, MFHAS1, MMP10, MYBL2, NUP155, PARD3, PARP1, PLAU, POLD1, PRIM2, PRKDC, RAD51AP1, RFC4, RRAGD, RUVBL1, SLC6A1, SSBP2, TIMELESS, TK1, TOB1, TPX2, TRIP13, WNT5B

Column: mmc9.xlsx-Sheet1-Unnamed_3; mmc8.xlsx-Sheet1-Supplementary_Table_7_PrSC_genes_and_coefficients
Genes (14): ACOT11, AMD1, ARSD, CNTN1, ERCC5, FPGS, GGH, KIF18B, MAPK14, MLPH, PIK3R4, TBC1D30, TMPRSS11E, TNS1
